Paper: PMC5131692
Gene lists read by software from the paper's tables and supplementary files (Rummagene). Names were converted to human gene symbols, whatever the organism studied; row order is not kept.

Column: jhype-35-132.nxml--Gene
Caption: The top 10 association results for the preeclampsia phenotype are given in Table **3**  Top associations with preeclampsia after multiple logistic regression analysisMTHFRATP2B1PAX5PLCD3AX747213/ADAMTS8/BC144419/BC144418NOVVEGFA/C6orf223SLC4A7TLR4/DBC1ZFAT
Genes (6): MTHFR, PAX5, PLCD3, ZFAT, SLC4A7, ATP2B1

Column: jhype-35-132-s001.docx-0-SDC1_Table_1_Single_nucleotide_polymorphisms_genotyped_with_genome-wide_association_study_source_1
Caption: Supplemental Digital Content
Genes (56): GOSR2, ZFAT, ANO6, ULK4, ZPR1, VEGFA, LPL, FIGN, TLR1, CASZ1, FES, MOV10, GCKR, JAG1, NT5C2, CDH13, CYP17A1, CACNB2, TRIB1, GUCY1A1, NLRP12, ARHGAP42, MECOM, CNTN4, RGS5, ATP2B1, SLC39A8, NOD2, SLC4A7, XRCC4, PAX5, HFE, CSK, SH2B3, ZNF652, MACROD2, FGF5, GPR39, ADRB1, UMOD, MYO6, STK39, PLEKHA7, TLR4, MTHFR, PLCE1, CAMK4, PDGFRA, CABCOCO1, NOD1, RANBP3L, MRPS22, GPATCH2L, BAG6, CPLX3, NLRP3
